Paper: PMC4707541
Gene lists read by software from the paper's tables and supplementary files (Rummagene). Names were converted to human gene symbols, whatever the organism studied; row order is not kept.

Column: srep18871-s5.xls-input_list-1_Input_interesting_gene_list_for_two_autism_datasets
Caption: Supplementary Table S4
Genes (22): SYNGAP1 CUL3 KMT5B GABRB3 ANK2 POGZ KATNAL2 ARID1B TBR1 SCN2A BCL11A CACNA2D3 PTEN KMT2C ASXL3 RELN GRIN2B ADNP DYRK1A CHD8 MIB1 CTTNBP2

Column: srep18871-s5.xls-input_list-Unnamed_1
Caption: Supplementary Table S4
Genes (27): ANK2 KMT2E KDM6B ANKRD11 DSCAM POGZ CHD2 GRIN2B ARID1B TBR1 MED13L PHF2 GIGYF1 ADNP TNRC6B DIP2A NCKAP1 SCN2A KATNAL2 RIMS1 CHD8 KDM5B WAC DYRK1A TCF7L2 FOXP1 WDFY3

Column: srep18871-s5.xls-Fisher_results-Unnamed_8
Caption: Supplementary Table S4
Genes (8): GRIN2B KMT5B DSCAM NCKAP1 RIMS1 TNRC6B TCF7L2 MIB1

Column: srep18871-s5.xls-rubeis_107_genes-4_LEGO_s_results_for_107_genes_in_rubeis_s_study
Caption: Supplementary Table S4
Genes (107): ZNF774 CSTF2T SLCO1B1 GSE1 NR3C2 CSDE1 SETD5 KIRREL3 RANBP17 ETFB CSNK1E BLTP2 CERS4 PTEN EMSY KMT2C CHD8 PTPRM ARID1B CCSER1 WDFY3 NCKAP1 TTLL3 MYH10 NRXN1 CDC42BPB GALNT18 SLC6A1 KDM3A APH1A MYOC TAF4 SETBP1 GSDMC CACNA1D KDM5B POGZ ADNP MTMR12 SMURF1 MYO9B ZNF559 KRT34 DNAH10 SCN2A NSD2 RAB2A QRICH1 S100G RELN DPP3 KATNAL2 NAA15 PPM1D LRRC14 CACNA2D3 MYT1L TCF3 EP400 TBR1 KDM4B KDM6B SYNGAP1 CAPN12 LEO1 UTP6 SLCO1B3 AGAP2 NAXD KMT5B MIB1 SHANK3 SRPK2 STXBP5 IQGAP2 FCRL6 ATP1B1 BRWD1 KLC1 SPARCL1 GABRB3 GRIN2B CD163L1 UBN2 TRIO SCARA3 HDLBP GGNBP2 JUP ASXL3 VIL1 DYRK1A ASH1L ANK2 JADE2 BRSK2 SIX2 AXL PLA1A BCL11A PCOLCE CUL3 DYNLT2 TGM1 CTTNBP2 BIRC6 PRPF39

Column: srep18871-s3.xls-Input_list-1_Input_interesting_gene_lists_for_breast_cancer_and_influenza
Caption: Supplementary Table S2
Genes (519): ZBTB4 ACKR1 PGAP6 TTYH1 CCNA2 PARP9 TIPRL CRTAC1 ASF1B PCDH18 TROAP EXO1 CKAP5 FAM13A NUF2 JUN OSR1 COL17A1 TRIM59 FRYL FAM114A1 ZCCHC24 MEIS2 VAPB ITIH5 SLC1A1 GPRASP2 TNS4 FOXM1 MATN2 KLHL29 S100P BBS2 GHR TACC3 RMI2 IL25 SLC66A3 KANK2 SRPK1 HS3ST4 CCDC167 TBCE PDLIM1 PAMR1 PKM CLDN5 EIF3D TMBIM6 CORO2B BCL7C PAK5 TTK RBFOX3 SMG7 MME KIF2C CNN1 C10orf67 PSMA4 DBNL ANGPT1 RNF150 CDK6 ACADVL GTF2IRD1 SLC22A15 CENPN TOP2A APCDD1 ZNF497 LRRN4CL KIAA1671 CIRBP SEMA5A FBLN5 SAV1 KLHL13 RGCC GLT8D2 MTHFD2 GSTM5 MICU3 KL ETV5 DPYSL2 SHCBP1 PTGFRN GPIHBP1 SYNM UHMK1 SFXN2 POLR1F PRC1 PAFAH1B3 RGMA PSMD14 ADCYAP1 PAK3 SEMA3G OR51I2 THYN1 RAD21 SLAIN2 MTDH NR2F2 TLR2 KIF11 CLIP4 CRYAB CLDN11 CHRDL1 AMFR CAV2 NR3C1 CXCL14 P3H2 ATAD2 CCNB2 GLB1 NOP53 ECRG4 UBE2T ACTG2 NRIP1 PRR15 PDXDC1 SEMA6D RERGL LAMA3 SMC4 KRT15 CDC42EP5 H1-2 RPS19 BOC ITCH LARP4 CCNB1 LGR6 FTO SPRY2 TCEAL2 MOCS1 SLC35A2 GSE1 MTSS1 FXYD1 ZNF367 TCEAL7 DDX39A MT1X CDO1 CHST9 AKIP1 COPB2 MTMR2 TBCEL RPS9 OLFML2A NACC2 TSLIG2 IRX1 HJURP CCNB1IP1 CDKN1C DCTPP1 NKX6-1 TMT1B MISP NAB1 TAF2 KRT5 DNAJC3 MPHOSPH9 LAMB3 RBMS3 APOC1 IFI27 CARD9 PALMD ZNF521 MYH11 APOBEC3B SELENOI E2F1 ARHGEF40 SNAP29 NR3C2 RNF145 FANCI HMMR C2orf68 PDLIM4 MACROH2A1 LSM14B DHRS13 TP63 ATP6AP2 OGN APCDD1L COL10A1 CALCOCO1 EME1 GIPC2 PDGFRA ZBTB22 ANKRD29 KIT KCNMB1 CENPE SIGLECL1 IRF9 POC1A CDH10 PLEKHH2 APMAP SMC6 SELPLG USP31 NDN CXCL2 FAT2 TCF7L2 KIF20A ADGRA2 TMEM47 PNMA8A SPINT2 BCOR SCARA5 PER1 IL11RA CAPN6 MYBBP1A CELF1 ETV6 SPRY1 CEP55 GPM6B ASPM ALKAL2 PDGFD LAMTOR2 MRPL14 TUBB2B ACTA2 WLS SELENOW C6orf163 SLC25A37 SHISA5 BTAF1 DCAF6 TCF7L1 ARL8A EOGT MYLK ITM2A ICMT ANLN LMNB1 DTL SCRN2 CFD RUNX1T1 IFI6 NEK11 TSLP CSRP1 CDYL2 CBX7 SAMD5 SCN3A STC2 CACHD1 NPR1 H3C8 CKAP2 PELI2 ST6GALNAC5 COL11A1 BUB1 MIA2 IFNAR2 DDX6 FOXO1 CSRNP3 P4HA2 GPR65 PIP4K2C ARHGEF10 PHYHD1 TNS1 F11R PSMA7 EDNRB COPG1 TBC1D20 PCLAF PPME1 RAD54B VAMP8 ALKBH2 PPP1R14A ZNF524 CD53 ADAMTS5 DEPDC1 RASL12 FOXN3 DLGAP5 LYVE1 TF CAV1 LIFR LPL RASSF2 DKK3 KIF15 FEN1 GPC3 RGS9BP RAD51AP1 EBF1 ACOT12 EGR1 CAVIN2 LMOD1 HLF STAT4 ADD3 PEAR1 STX6 ILDR1 CHI3L1 REG3A ECT2 MAMDC2 RNPEP CBFA2T3 ENTREP1 GAS1 ESPL1 CDKN3 TRPC1 NUSAP1 CKAP2L HOXA5 SPARCL1 PLP1 SH3BGRL2 LARP6 ARL3 PDGFA TRIM2 TIMM17A GNG7 CD200 SCNM1 ACBD5 PPL CDCA5 LRTOMT PLPP3 VEGFD UBE2C BUB1B EVA1A ZWILCH CENPA KCNJ16 CCDC50 BTNL9 SPTBN1 HOXA7 ABCB1 TAGLN CTPS1 CD300LG SCN2A OXTR CFAP74 TRIP13 G3BP1 DCAF13 GPRASP1 P2RY14 PSEN2 TGFBR3 CDCA3 CENPM RRM2 NSG1 KIF14 AURKA ZNF502 NCAPH SKI FUT4 GYPC LRR1 DMD ZSCAN9 ABCA8 PILRA LHFPL6 MID1IP1 AGPAT3 NAV2 CDH12 L3MBTL4 MOSPD3 THRA BCL2L10 MAB21L1 BBOX1 JAKMIP2 CXCL10 ENSA H3C3 FGF1 TMT1A GTF2I RGL1 ARL4C CX3CL1 EPRS1 GRAMD2B NCAPG RELN CFAP47 MAD2L1 CD83 MKI67 TMOD1 SSPN SIAH2 SACK1D EHBP1 ZNF776 ISG15 ADGRL3 INTS7 CABP7 S100A5 FZD7 CCL21 BLM CEP68 FAM13C ID4 NEK1 CERS2 LHFPL2 ARHGAP19 RND2 DUT UBFD1 RHOJ SCN4B C5orf24 FAM171A1 ZNF677 TTC28 SLC60A2 IGFBP6 NANS NSD2 RIMS3 POP5 RABIF SGO2 PLSCR4 MELK AMIGO2 PBK SRSF5 CCDC8 GON4L FGB CHRM5 GAS2L3 TPX2 ISM1 EGF CDK1 CASP1 C3 CDCA8 TENM2 RCSD1 ARL6IP1 ABCA9 AK1 ATG14 SPHKAP LAGE3 FAXDC2 CDC73 PLAGL1 DCXR PACC1 ZWINT TLN2 PDE2A CENPF SYNGR1 EZH1 CSE1L ABCA6 AQP1 OR2F1 CHL1 DMKN DENND2A CGNL1 PLPP1 H2BC5

Column: srep18871-s3.xls-Input_list-Unnamed_3
Caption: Supplementary Table S2
Genes (941): MPZL1 GDF10 POMK CSNK1G2 CTSG CFLAR RNH1 PPARA HEG1 HNRNPU OSBPL2 CDK20 CDK5RAP2 MBNL3 DCP2 ZNF862 CERS4 NUTF2 STK11IP SCFD1 RBM5 TDG WNT9A PGP KRAS GSTM4 CRYAA HIPK2 RAB1A ATP6AP2 PSMC3 LARGE1 ZNF473 H3C14 BUB1B PEPD KCNK12 PHACTR2 SCNN1D FAM135A LY6G6C AIG1 SNX6 SRRM2 ZBTB2 MYO1E MAP2K2 SGK1 CPN2 ENTPD8 HECTD1 FBXO44 ITGA2B PRORP NLGN4X SDE2 RPS4X FN3KRP TRIM14 ACVR1C SF3A1 UBAC2 RPS3A ZNF224 PLXNA1 MFAP1 MED6 ZNF567 SLC35A1 WDR83 VPS54 E2F1 AXIN1 MYOD1 ZNF432 TFE3 ATF1 CAD MARK3 ATP5MK PSMB9 SLC5A12 HSPA8 SLC22A6 FZR1 SCNN1G SNRPD2 NTSR1 IRAK3 SLC48A1 PTPRM IL16 RAB5C PLCH2 PRPF31 RPS3 RAB17 PHF2 CHMP2B CRADD CKS1B ATP6V0D2 TMEM187 H3C15 HPGD PIGH FKBP9 ATP6V0C TRIM17 AKTIP MDM2 INMT DYNC2I2 NUDT4 AQR HSPA1L RNPS1 HMGCR NPY1R TASL RAD54L ERN2 CCDC74A ITLN1 CLIC4 EVC2 PIK3C2G NUP62 MAP4K4 ATP6V1A SIGMAR1 PRPH2 PLXND1 HIPK1 ZNF16 PSMD11 SMU1 BACE1 VAC14 RPS24 EPHA7 OR4M1 CNNM1 NUP107 KSR2 AHCYL1 PIK3CB RPL15 ZNF132 CRNKL1 RPS6KA2 PLXNC1 TRIB2 CEL CLK1 GPKOW CDK10 LIMK1 POU2F3 CIT PSMB6 PLK4 JUN SEC61A2 USP6 NAIP MAP1LC3C ASPA CFAP74 PCDHGA1 CCT6A PSMB3 KANSL1 TBC1D1 AGTRAP DCLK2 HSPA5 APBB1IP BMPR1B ACVR2A ATP5F1C EIF4A1 HTR2A ARID5A EIF2AK2 CKM KRTCAP2 RTRAF FCGR2A CD58 EIF3G C2orf69 CBX2 MAN2A1 CKB PHACTR1 NCK2 GCLC RFX5 HARBI1 CCDC74B CAMK2B RPS4Y1 NXF3 CA13 RPS6 SART1 BICC1 DDAH2 PCCB COX6A2 ATP6V0B GJA3 TCAIM POLA1 CEACAM7 MLYCD TGS1 TRPV2 CKMT1B SGCA OLFM1 SLC5A8 TRMT61A GAK APOA1 CDK4 AFF2 LONP1 SF3B6 TOP1MT TIMM44 FLNC ROR2 GLUL CYP17A1 DHRS2 ITGA11 HSPA6 FOXQ1 EEF1A1 DSP SUMO2 ANPEP OR51T1 PIEZO1 CD81 MRPL12 EFTUD2 ZNF436 NUP43 HRK ATP1A2 MYC SUPT6H HNRNPC TUBB3 CDC42BPA ZNF512 HAND2 TXNL4A VEGFB MAP3K7CL TNC PLAU PTMA FHOD1 IFIT5 BARHL2 PRKACA COPE RALYL ALDH6A1 SLC52A3 PIK3R4 PDK3 RPL28 DAPK3 GPR62 OXSR1 RPLP2 SYCE2 PIP4K2B CCT6B ATP6V1B2 IKBKE B3GNT7 POLR1G SMARCD3 MAN2B1 RSPH4A SNX9 VCF2 GNRH2 MAPK1 GRK5 UBE2E1 ALG10 C9orf85 KPNB1 MOCS3 VCP EIF3D C2orf42 NUP62CL LTK C1orf159 PCGF6 DBT PRSS35 IGSF1 ZNF653 UQCRC2 PSMD14 NXF1 PPP1R12C ENGASE EIF3F SLU7 PLPPR4 NUP214 ABCB10 ASAH1 FOXE1 RPS5 SNU13 SFTPB SNRNP70 USE1 ANAPC2 KCNJ3 SNRPB ATP6V1G1 RUNX1 SLC5A6 PSMC6 RPS4Y2 PCDH18 RPS13 FCHO2 FHOD3 PGD RPL35 FGFR1 EIF4A3 F13A1 NOSTRIN TSPOAP1 STX5 SIGLEC5 TMEM62 FLT4 PAOX SSTR5 ST6GALNAC6 SPCS2 LNX2 NUDCD3 TMEM167B LRP1B SLC6A19 TRIM21 BUB3 CNTN5 TNPO3 AHCY RPS11 LINGO1 RAVER1 TBX21 THRSP STUB1 UBE2A SLC5A5 FUS LRP11 CLN5 RBM14 GDPD5 DIO1 HSF4 RRBP1 EPHB4 HSPD1 MT-ATP8 MSRA PDGFRL DHCR7 PRKCD MINK1 TRAM1 PSMD2 TNK2 RALY NADK HUNK SLC41A3 TRIM60 ARV1 AMOTL1 IFNAR2 DPH6 FOLH1 IL5RA RAB5B LIN9 SLC17A3 SON RPS2 PAK2 FKBP8 PIGT NFAT5 NOS3 SF3B2 YTHDC1 SCD5 NTRK2 WAC GTF2H3 C22orf15 SCN8A CYP2U1 CRAMP1 MLKL CDKN1B ARTN OR10H4 SNRPF DAPK2 SLC52A1 DMD ATP1A3 P4HA3 CPLX1 DORIP1 OSMR HSP90AA1 SUMO1 MPDZ STK39 PLXNA4 CARD16 TSSK6 PTBP1 CYP4V2 TAMM41 BRPF1 CACNG4 CALCOCO2 NUP58 BAIAP3 MTOR CNOT3 CBLL1 TMEM254 FPR1 CNGB1 EIF3H NDUFB8 SELPLG UNCX DHX8 PALM2AKAP2 ACACA RPL5 CDKL5 EIF3C UXT ATG13 KNG1 MAP3K11 RBM34 LMTK1 PIP5K1C RPS16 SULF2 FGF19 CCDC78 RSPH6A MYT1L UBL5 CLK3 PRPS1 PSENEN PDXP IFNGR2 LFNG CNOT10 ANTKMT STAC3 NDUFB9 RBM3 PDLIM3 COX6A1 YKT6 PIN1 RPL37 H1-6 OSER1 GSK3A NDUFB11 B3GALT2 SCN3A TXNDC11 GRK6 ERLIN2 COLGALT1 EIF2AK4 SIGLEC9 CANT1 FZD8 TEAD3 XAB2 COPS6 ABCD1 COQ8A APP RFX7 PAQR8 PRCC PRSS55 BCL3 CHST5 AMMECR1 PLPP2 ANKRD7 GGTLC2 PLP1 KCNMA1 HAPSTR1 FBXW10 CCL13 HSPA1B SMG1 NEK6 EIF5 RPS17 SERPINA1 IK SFXN2 RPS15A EIF3B SLC52A2 ADAMTS2 EPS8L3 LSM2 POU2F2 RPS9 MRNIP ARID5B HIPK3 PLD2 MID1IP1 NUP88 ZNF552 MCF2L STXBP4 TCF3 PSAP TIMM17A DCLRE1B CERCAM PHACTR4 MTFR1 HAND1 PSMC1 KCNK17 AQP4 NAGK P4HA2 PSMB1 PCID2 COPZ1 WDR18 DCLRE1A RPS6KL1 PKD1 SNW1 SCD CCNB3 LIMS3 CHUK P4HA1 CCDC149 LARP1 PAK3 AKT1 CADM2 PLXNA2 CHEK1 PPP1R14D H2BC15 ISG15 ECHDC2 SF3B1 ITGA3 ANKK1 CKMT2 APC2 PRSS8 ATP2C1 EIF4A2 GRK3 NXT1 SLC2A2 MYBL2 NDUFB1 ROGDI KATNB1 PTPRN DDAH1 USP42 SELENOI CFAP47 HNRNPCL1 KCNIP3 CACTIN STRAP GFUS SPAG17 MED14 ARCN1 ATCAY RAB1B SLC12A4 LZTR1 DYNC1I1 AMMECR1L EPHB6 IQSEC1 EIF3E CLSTN3 H3-4 ALPK2 COL2A1 GJA8 ECH1 PSMD6 PLXNA3 ZNF492 TPT1 RBCK1 FSCN1 SAFB RAB11B NEK8 NPAS1 RPS10 ADAP1 ARAF RFFL AGAP4 PTPMT1 PRPF8 NEK9 POLR2L SCYL3 BACH2 RANBP9 NRBP1 RPS27A SH2D1A ZNF737 ATP5F1B LHX3 MARK2 RABEP1 EIF3A ZNF350 PHACTR3 AMN PSMA1 STK31 RAB30 KIF11 CDK1 PNN CHRM1 MARK1 B4GALT2 PSMD1 PBK CDC42BPB MRPL22 PSMD12 NAE1 PCSK7 IFT38 GCAT RPL23A B2M EIF1AY RNMT TBC1D23 MST1R TAF12 TRERF1 ADRA1B SAMD8 CAPN6 EIF2S1 CREB1 FLT3 IL17RA DDIAS OSBPL6 MAN2A2 HERC4 SYNGAP1 CTSW MYOCD NXF2 TPGS1 PIP NXF2B FRMD8 KCNJ11 RING1 NXT2 FGFR2 PRRT1 PATJ TXK HSPA1A COLGALT2 ATP6V0E2 NT5C TRIM28 FAM13B NDE1 PDZD2 TCAP DMAP1 PANK4 COPG2 ARID4B POLR2H OSBPL1A UBR4 CKMT1A MIB1 PRSS27 LOC441239 PIK3R5 DYRK1B AKAP13 SUMO4 EIF3CL RPL13 ADAMTSL4 PRSS54 RPS14 TNFRSF18 FREM2 NFXL1 MAP2K3 XPO1 NAGA EPRS1 MAT1A AP2M1 APBA3 PHYHIP RPSA2 NRAS DUSP29 HPSE HRAS H3-7 PSMB4 IL1A JAK2 NAA10 TBL3 GABBR1 TK2 TPSAB1 STARD5 DHRS11 CACNB4 TBK1 ERCC4 MATN3 SNRPD3 GSR PVALB RPS20 RETN LYSET CWC22 PPAN ARID4A UBQLN4 TRDMT1 DLG2 IFT46 CUBN NHERF1 TIMM17B KTN1 ABCC6 PLK3 ESAM DERL3 PASD1 TAOK1 RPS7 RPL13A ATP6V0D1 IL36G MAP2K5 MAT2A CYB5R4 AKAP11 TUBB SIAH2 IRF2 ADAT1 MPG DTX2 TRAP1 SEC61A1 LRRK1 PLPP3 KHSRP FERMT3 FAU C6orf62 DYNLT2B MAP3K12 DLG5 STX10 PRKCI TPRX1 NTRK1 DTX3 BAIAP2 GSK3B TBL1XR1 COPB2 LRPAP1 PTPRA CLOCK DSC3 CD47 ENG PAICS CSMD3 NUP153 DAP3 RAB5A RAB29 G6PD HSPA2 NUP98 CRHR1 LGALS2 ATP5PB COPG1 SERPINB2 COPA AUH GOPC RPS18 CXCR6 DUSP3 IL9R VPS16 SAE1 ETHE1 CD48 RET VNN2 FBXW2 FGFR4 RAB10 GCNA P2RY12 FRK GINS2 ANGPTL3 ZNF154 ATP5ME POU2F1 CHAF1A RAB6B SRP54 PPIF RNF150 GPR146 LNX1 XIAP MARK4 RACGAP1 RPTOR CNRIP1 KLK9 EIF1AX CSE1L NUP205 DCLK1 EPHB2 EIF3I SAMM50 SLC1A3 ACTC1 UBXN10 SLC36A2 STAB1 ERAS ST8SIA1 FBXO22 CTNNB1 SULT1C4 KCNJ12 FNTB ROCK1 MUC21 GRIN2C BRWD3 PTS PCSK5 XPNPEP1 RBM42 ATP6AP1 PRKAG2 IFNA7 TUFT1 RPS8 SNRPA1 NTHL1 RPSA PLPP1 PAGE5 COPB1 OPN1SW G6PC3 ONECUT2 NAGPA SF3B3
